Source: Rummagene, which extracts columns of genes from supplementary tables. Genes are given as human symbols even where the study used another organism, and not in the table's order.

Genes (620): ABCB1, ABCB11, ABCB4, ABCC1, ABCC10, ABCC2, ABCC3, ABCC6, ABCF2, ABCG2, ABO, ACACB, ACADS, ACHE, ACOX1, ACP5, ACTB, ADAM8, ADCY2, ADCY3, ADCY5, ADH1A, ADIPOQ, ADRA1A, ADRA2A, ADRA2B, ADRA2C, ADRB1, ADRB2, ADRB3, AGER, AGRN, AGTR2, AHR, AHSA1, AKR1B1, AKR1B10, AKR1C1, AKR1C3, AKT1, ALB, ALDH2, ALG14, ALG2, ALOX12, ALOX15, ALOX15B, ALOX5, ALPG, AMY1A, AMY2A, AMY2B, ANXA1, APAF1, APBA1, APOE, APP, ARG2, ARPC1A, ARRB1, ARTN, ASZ1, ATF1, ATF2, ATF3, ATF4, ATF5, ATF6, ATF7, ATP1A1, ATP1B4, ATP2B1, ATP5F1A, ATP5F1B, ATP5F1C, ATP9A, ATP9B, AURKB, AVP, BAAT, BBOX1, BCHE, BCL2, BCL2L1, BDNF, BECN1, BGLAP, BIRC5, BLOC1S2, C1QBP, C1QL1, CA1, CA12, CA14, CA2, CA3, CA4, CA5A, CA5B, CA6, CA7, CA9, CACNA1B, CACNA1E, CACNA1I, CALCA, CALCR, CALM3, CALU, CAMKK2, CASK, CASP1, CASP3, CASP8, CASP9, CAT, CBR1, CBX1, CCK, CCL11, CCL2, CCL5, CCL7, CCNA2, CCNB1, CCND1, CCND3, CD160, CD34, CD4, CD40, CD86, CDC123, CDH1, CDK1, CDK2, CDK4, CDK5, CDK5R1, CDK6, CDX1, CEACAM5, CEBPA, CEBPB, CEBPZ, CES1, CFD, CFTR, CGAS, CHRNA1, CHRNE, CHUK, CKB, CKM, CLMP, CLU, COLQ, COMT, COQ10A, CRP, CSF3, CSNK2A1, CSNK2B, CTDSP1, CTNNB1, CXCL8, CXCR4, CYBB, CYP11A1, CYP19A1, CYP1A1, CYP1A2, CYP1B1, CYP2A6, CYP2B6, CYP2C19, CYP2C8, CYP2C9, CYP2D6, CYP2E1, CYP3A4, CYP3A43, CYP3A5, CYP3A7, CYP7A1, CYP8B1, DCX, DKK1, DNTT, DOK7, DRD1, DTNB, EGFR, EGR1, EIF3F, ELANE, ELN, ELOVL6, ENPP1, ENTPD2, EPHX2, EPO, EPX, ERN1, ESR1, ESR2, ESRRA, ESRRB, F2, F2RL1, F3, F7, FABP4, FADD, FASLG, FASN, FDFT1, FDPS, FOS, FOXG1, FOXM1, FOXP3, FRK, FST, G6PC1, GAA, GABPA, GABRA1, GABRA2, GABRA3, GABRA4, GABRA5, GABRA6, GABRB1, GABRB2, GABRB3, GABRD, GABRE, GABRG1, GABRG2, GABRG3, GABRP, GABRQ, GALR1, GALR2, GALR3, GATA3, GBA1, GCG, GCK, GCLC, GFAP, GFPT1, GGT7, GH1, GHRL, GJA1, GLA, GLB1, GLRA3, GLS, GLTP, GLUL, GMNN, GNAI1, GNAS, GNPDA1, GOT2, GPBAR1, GPER1, GPRC5A, GPT, GPT2, GPX2, GPX6, GRHPR, GRIN3A, GRK2, GSK3A, GSK3B, GSR, GSTP1, GSTT1, GTF2H1, GUSB, HABP2, HAVCR1, HCK, HDAC2, HDAC3, HDAC4, HEXB, HGF, HIBCH, HIF1A, HK1, HMGB1, HMGCR, HMOX1, HPSE, HSD11B1, HSD11B2, HSP90AA1, HSP90B1, HSPA14, HSPA2, HTR1A, HTR3A, HYAL1, ICAM1, IFNB1, IFNLR1, IL10, IL13, IL17A, IL18, IL2, IL23A, IL4, IL5, IL6, INS, IRF5, ITGAL, ITGAM, ITGB2, IVL, JAK1, JDP2, JUN, JUP, KANSL3, KAT5, KAT8, KCNE1, KCNJ6, KCNMA1, KCNMB1, KCNMB4, KCNQ1, KEAP1, KITLG, KNG1, KRT1, LARS1, LATS1, LCK, LCN2, LCP1, LCT, LCTL, LEP, LGALS2, LGALS3, LGALS7, LGR5, LIN28B, LIPE, LMNA, LPL, LPO, LRG1, LRRC26, MAG, MAOA, MAOB, MAP1LC3A, MAPK1, MAPK10, MAPK13, MAPK14, MAPK15, MAPK3, MAPK7, MAPK8, MARK2, MATK, MB, MBD2, MBL2, MBNL1, MFSD2A, MGAM, MMP1, MMP2, MMP9, MPO, MRM3, MRPL28, MSH3, MSMP, MT-CO1, MTOR, MTTP, MUC5AC, MYC, MYD88, MYOD1, NCAN, NCOA1, NCOA2, NEU2, NEUROG3, NFATC1, NFE2, NFE2L2, NFKB1, NFKB2, NFKBIA, NGF, NLRP3, NMT1, NMUR2, NOM1, NOS2, NOS3, NOX4, NPY, NQO1, NQO2, NR1H4, NR1I2, NR3C1, NR5A2, NRK, NT5E, NTRK2, NUDT9, OCLN, ODC1, OPRD1, OPRK1, OPRM1, P4HB, P4HTM, PAPOLB, PARP1, PARP11, PCNA, PDE4A, PDE6D, PDK1, PDLIM7, PDX1, PDYN, PGA5, PGAM1, PGF, PGK1, PIK3C2A, PIK3C3, PIK3CA, PIK3CG, PIM1, PIN1, PKM, PLA2G3, PLAT, PLAU, PLS1, PNLIP, POLB, POLH, POLI, POMC, PON3, PPARA, PPARG, PPARGC1A, PPP1R1B, PREP, PRF1, PRKAA1, PRKAA2, PRKACA, PRKCA, PRKCB, PRKCQ, PRKX, PRL, PRMT1, PROK1, PRSS1, PTEN, PTGS1, PTGS2, PTK2B, PTPN1, PTPRF, PYGL, PYGM, QDPR, RAPSN, RB1, RBFOX3, RELA, RELN, REN, RGS12, RPE, RUVBL2, RYR2, S100B, SCN4A, SCNN1G, SCT, SERPINA6, SERPINB10, SERPINE1, SF3B3, SFTPD, SHBG, SIGLEC1, SIRT1, SLC10A1, SLC16A1, SLC16A7, SLC18A2, SLC22A1, SLC22A11, SLC22A12, SLC22A6, SLC22A8, SLC51A, SLC51B, SLC5A7, SLC6A2, SLC6A3, SLC6A4, SLCO1A2, SLCO1B1, SLCO1B3, SLCO1C1, SLCO2B1, SLCO4A1, SLCO4C1, SMAD2, SMAD3, SMARCA5, SNCA, SOAT1, SOAT2, SOCS3, SOD1, SP7, SQLE, SRC, SREBF1, SST, SSX2, ST3GAL1, ST3GAL4, ST6GALNAC3, ST8SIA1, STAT3, STAT4, STK17B, STX4, SULT1A1, SULT2A1, SYK, SYP, SYT1, TAC1, TAS1R3, TAS2R16, TBX21, TBXAS1, TCF7L2, TCN1, TERT, TGFBR2, TGIF1, TH, THPO, TIMP1, TJP1, TK2, TLR2, TLR3, TLR4, TLR7, TMEM131, TNF, TNFRSF1A, TNFSF11, TNK1, TNS1, TOP2A, TOP2B, TP53, TPSD1, TRAF6, TRAPPC9, TREH, TRHDE, TRPV4, TSHR, TSLP, TST, TTR, TUBA4A, TUBB, TYR, UBA1, UGT1A1, UGT1A3, UGT1A6, UGT1A9, UGT2B7, UGT3A1, VCAM1, VEGFA, VIM, VIP, WASHC1, WNT1, XDH, ZFP36L2, ZFTRAF1
Column: mmc1.xlsx-Table_S1-Target_gene_symbol

Genes (421): ABCB1, ABCB4, ABCC3, ABCF2, ABCG2, ACACB, ACADS, ACHE, ACOX1, ACP5, ADAM8, ADCY3, ADH1A, ADIPOQ, ADRB2, ADRB3, AGER, AGRN, AGTR2, AHSA1, AKR1B1, AKR1C1, AKT1, ALB, ALG14, ALG2, ALOX5, AMY2B, APAF1, APBA1, APOE, ARG2, ARPC1A, ARRB1, ARTN, ASZ1, ATP1B4, ATP2B1, ATP9A, ATP9B, AVP, BAAT, BBOX1, BCHE, BCL2, BCL2L1, BDNF, BECN1, BGLAP, BIRC5, BLOC1S2, C1QBP, C1QL1, CA1, CA12, CA2, CA3, CACNA1E, CACNA1I, CALCA, CALCR, CALU, CAMKK2, CASK, CASP1, CASP3, CASP8, CASP9, CAT, CCK, CCL11, CCL2, CCL5, CCL7, CCNA2, CCNB1, CCND1, CCND3, CD160, CD34, CD4, CD40, CD86, CDC123, CDH1, CDK1, CDK2, CDK4, CDK6, CDX1, CEACAM5, CEBPA, CEBPZ, CFD, CHRNA1, CHRNE, CHUK, CKB, CKM, CLMP, CLU, COLQ, COMT, COQ10A, CRP, CSF3, CTNNB1, CXCL8, CXCR4, CYBB, CYP1A1, CYP1A2, CYP2A6, CYP2C19, CYP2C9, CYP2D6, CYP2E1, CYP3A4, CYP3A43, CYP7A1, CYP8B1, DCX, DKK1, DNTT, DOK7, DTNB, EGFR, EGR1, ELANE, ELN, ELOVL6, ENPP1, ENTPD2, EPO, EPX, ERN1, F2, F2RL1, F3, F7, FABP4, FADD, FASLG, FASN, FDFT1, FDPS, FOS, FOXG1, FOXM1, FOXP3, FRK, FST, G6PC1, GAA, GABPA, GATA3, GCG, GCK, GCLC, GFAP, GFPT1, GGT7, GH1, GHRL, GJA1, GLB1, GLUL, GOT2, GPBAR1, GPRC5A, GPT, GPT2, GPX2, GPX6, GRHPR, GRIN3A, GSK3A, GSR, GTF2H1, GUSB, HABP2, HAVCR1, HDAC3, HDAC4, HEXB, HGF, HIF1A, HMGB1, HMOX1, HPSE, HSD11B1, HSD11B2, HSP90B1, HSPA14, HTR3A, HYAL1, ICAM1, IFNLR1, IL10, IL13, IL17A, IL18, IL2, IL23A, IL4, IL5, IL6, INS, IRF5, ITGAM, IVL, JUN, JUP, KAT5, KAT8, KCNE1, KCNJ6, KCNQ1, KEAP1, KITLG, KNG1, KRT1, LATS1, LCK, LCN2, LCP1, LCT, LEP, LGR5, LIN28B, LIPE, LPL, LPO, LRG1, MAG, MAOA, MAOB, MAP1LC3A, MAPK10, MAPK13, MAPK14, MAPK15, MAPK3, MAPK7, MAPK8, MARK2, MATK, MBD2, MFSD2A, MGAM, MMP1, MMP2, MMP9, MPO, MRPL28, MSH3, MSMP, MT-CO1, MTOR, MUC5AC, MYC, MYD88, NEU2, NEUROG3, NFE2, NFE2L2, NFKB1, NFKBIA, NGF, NLRP3, NMT1, NMUR2, NOM1, NOS2, NOS3, NOX4, NPY, NQO1, NR1H4, NR1I2, NR3C1, NR5A2, NRK, NTRK2, OCLN, ODC1, P4HTM, PAPOLB, PARP1, PARP11, PCNA, PDE4A, PDE6D, PDK1, PDLIM7, PDX1, PDYN, PGA5, PGAM1, PGF, PGK1, PIK3C2A, PIK3C3, PIK3CA, PLA2G3, PLAT, PLAU, PLS1, PNLIP, POLB, POMC, PPARA, PPARG, PPARGC1A, PPP1R1B, PRF1, PRKAA1, PRKAA2, PRKCQ, PRKX, PRL, PROK1, PRSS1, PTEN, PTGS1, PTGS2, PTPRF, QDPR, RAPSN, RB1, RBFOX3, RELA, RELN, REN, RPE, RYR2, S100B, SCN4A, SCNN1G, SCT, SERPINB10, SIRT1, SLC10A1, SLC16A1, SLC22A1, SLC22A12, SLC22A6, SLC22A8, SLC5A7, SLC6A2, SLC6A3, SLCO1B1, SLCO1B3, SLCO2B1, SMAD2, SMAD3, SNCA, SOAT2, SOCS3, SOD1, SP7, SQLE, SRC, SREBF1, SST, SSX2, ST3GAL1, ST3GAL4, ST6GALNAC3, ST8SIA1, STAT3, STAT4, STX4, SULT1A1, SULT2A1, SYP, SYT1, TAS1R3, TAS2R16, TBX21, TBXAS1, TCF7L2, TCN1, TERT, TGFBR2, TGIF1, TH, TIMP1, TJP1, TK2, TLR2, TLR3, TLR4, TLR7, TMEM131, TNF, TNFRSF1A, TNFSF11, TNK1, TNS1, TP53, TPSD1, TRAF6, TRAPPC9, TREH, TRHDE, TRPV4, TSLP, TST, TYR, UGT1A1, UGT1A6, UGT1A9, VCAM1, VEGFA, VIM, VIP, WNT1, XDH, ZFP36L2, ZFTRAF1
Column: mmc1.xlsx-Table_S2-Target

Genes (1200): AAGAB, AAK1, ABHD12, ABHD6, ABRACL, ACAA2, ACADS, ACAT1, ACAT2, ACE2, ACO2, ACOT1, ACOT2, ACOT8, ACOX1, ACP2, ACSL5, ACVR1, ADIPOR1, ADIPOR2, ADORA2B, ADPRH, AFF2, AFG3L2, AGPAT2, AGPAT3, AGR3, AHCYL2, AIFM2, AJUBA, AK1, AKAP13, AKR1C3, AKTIP, ALDH18A1, ALDH2, ALDH9A1, ALDOA, ALG10B, ALG14, ALKBH7, ALOX5AP, AMACR, AMN, ANK3, ANKRD2, ANXA11, ANXA2, ANXA4, AP1B1, AP1M2, AP3S2, AP5Z1, APC, APEX2, APLP2, APOM, APPL2, APRT, AQP11, AQP3, AQP7, AREG, ARF1, ARF5, ARF6, ARHGAP27, ARHGAP30, ARHGAP44, ARHGEF18, ARHGEF5, ARL4A, ARL6IP1, ARMC10, ARPC1A, ARPC1B, ARPC3, ARPC5, ARPIN, ARV1, ASB7, ASB8, ASCC1, ASL, ASS1, ATG4A, ATG9A, ATP1A1, ATP1B1, ATP5F1B, ATP5F1C, ATP5MC3, ATP5MK, ATP5PD, ATP5PF, ATP6AP2, ATP6V0C, ATP6V0D1, ATP6V0E1, ATP6V1D, ATP6V1H, ATP8A1, AVEN, B3GNT2, B3GNT8, B4GALNT3, B9D2, BAIAP2L1, BAX, BCAP31, BCAS4, BCAT1, BCL2L1, BCL7A, BDH1, BECN1, BICDL2, BLCAP, BLVRA, BMP3, BMP8B, BRMS1, BROX, BSG, BTBD3, BTBD9, BZW1, C18orf32, C1D, C1orf116, C1orf210, C2, C2CD5, C2orf15, C4BPB, C6orf132, C6orf47, C6orf89, CA13, CA2, CA4, CACFD1, CACHD1, CALM1, CALR, CAMSAP3, CANX, CAP1, CAPG, CAPN1, CAPN2, CAPZA2, CBR1, CBS, CCDC14, CCDC69, CCL2, CCL28, CCL3, CCL4, CCL5, CCNJ, CCNYL1, CCR5, CCT7, CCZ1, CD151, CD164, CD1D, CD209, CD38, CD40LG, CD55, CD59, CD63, CD68, CD99, CDC42, CDC50B, CDCA7L, CDH1, CDIPT, CEACAM6, CEBPA, CECR2, CERS2, CGN, CHKA, CHMP1B, CHMP2A, CHMP2B, CHMP3, CHMP4C, CHP1, CHPF, CHST11, CHST2, CIART, CIRBP, CISD3, CKMT1A, CLCN2, CLCN3, CLDN23, CLDN3, CLDN4, CLDN7, CLEC4E, CLEC4M, CLN3, CLN5, CLNS1A, CLOCK, CLTA, CLTB, CMAS, CMKLR1, CMPK1, CMTM7, CNDP2, CNIH4, CNPPD1, COA3, COL8A1, COMMD3-BMI1, COMMD5, COMMD7, COMTD1, COQ9, CORO1B, CORO2A, COX4I1, COX5A, COX5B, COX6A1, COX6B1, COX6C, COX7A2, COX7B, COX7C, COX8A, CPB2, CPM, CPT1A, CRAT, CRB3, CREB3L1, CREB3L4, CRP, CRYL1, CSF2, CSF3, CSNK2A1, CST3, CSTB, CSTF2, CTDSPL, CTNNB1, CTRL, CTSA, CTSB, CTSD, CTSL, CTSS, CTSZ, CXADR, CXCL10, CXCL16, CXCL8, CXCL9, CYB561D1, CYB5A, CYB5R5, CYP27A1, CYP2C18, DAPK2, DAZAP2, DBI, DCAF11, DCPS, DDA1, DDR1, DDT, DDTL, DECR1, DERA, DHCR24, DHRS11, DHRS12, DHRS3, DHRS7, DLD, DMBT1, DNAJB12, DNAJB14, DNAJC15, DNAL4, DOCK8, DOK3, DOK4, DPH3, DPM1, DPM3, DPP4, DPY19L4, DPYD, DSC2, DSG2, DSN1, DSTN, DYNLT1, DYRK4, EAF2, EBAG9, EBI3, ECH1, ECHDC1, ECHS1, EEF1B2, EFCAB14, EFNB1, EGFR, EGLN2, EHHADH, EIF2AK4, EIF2S1, EIF3G, EIF4EBP1, EIF4EBP2, EIF6, ELAPOR2, ELOVL1, ELOVL6, EMC2, EMC3, EMC7, EMC8, EML2, EML5, ENDOD1, ENDOV, ENO1, EPB41L4B, EPCAM, EPN1, EPS8, EPS8L2, ERAP1, ERBB3, ERG28, ERGIC3, ERLEC1, ERP44, ERRFI1, ESRP2, ETFA, EVPLL, EXOG, EZR, F13A1, F2RL1, FADD, FADS2, FAM177A1, FAM32A, FAM3A, FAM3B, FAN1, FASTKD3, FBL, FBXL3, FBXO34, FCGRT, FDFT1, FDX1, FEM1C, FEN1, FEZ2, FHIP1B, FLRT3, FLT3, FLVCR2, FMO5, FNIP2, FPR2, FTL, FUCA1, FURIN, FUT3, FXYD3, FZD5, FZD8, GAK, GBA1, GCAT, GCSH, GDE1, GDI2, GET3, GFER, GFUS, GGT1, GHITM, GID8, GIN1, GINS3, GIPC1, GLB1, GLRX, GLTP, GLUL, GMFB, GMPPB, GNE, GNG5, GNPDA1, GOLIM4, GOLM1, GOLPH3, GOLPH3L, GON7, GOSR2, GOT2, GPD1L, GPR160, GPR39, GPR75, GPRC5A, GPT, GPX7, GRAMD2B, GRAMD4, GRINA, GRN, GSKIP, GSR, GTF2A2, GTF3C6, GTPBP8, GUCD1, HADH, HADHA, HADHB, HAGH, HARS1, HAS3, HCLS1, HDHD3, HEBP1, HEMK1, HEXB, HGD, HIGD1A, HIGD2A, HINT1, HK2, HKDC1, HMCES, HMGCR, HOPX, HPCAL1, HPS1, HRCT1, HS1BP3, HSBP1, HSD17B11, HSPA13, HTATIP2, HTRA1, ICAM3, IDH1, IFIT5, IFNA1, IFNB1, IFNG, IFNGR1, IFNLR1, IL10, IL10RB, IL18, IL1B, IL1RN, IL2, IL6, IL6R, IL7, IL9, IMP3, IMPA1, INHBB, INO80C, INPP5J, IQGAP2, IRF3, ITFG1, ITGA6, ITGB2, ITPK1, ITPR2, JAGN1, JAK1, JKAMP, KAZALD1, KCNAB2, KCNB1, KCNJ8, KCNK1, KCTD21, KDELR1, KDF1, KDM4D, KIAA0513, KIAA1549, KIAA1671, KIAA2013, KIF13B, KIF16B, KIF3B, KLHL20, KRCC1, KRT10, KRT19, KRT8, KRTCAP3, LACC1, LACTB2, LAD1, LAMB3, LAMC1, LAMP1, LAMTOR1, LAMTOR3, LAMTOR4, LAPTM4B, LAPTM5, LARGE1, LCMT1, LDHB, LDHD, LGALS3, LGALS3BP, LGALS8, LHX4, LILRA2, LIN37, LIPH, LMBRD2, LMO7, LNX1, LPIN2, LRATD2, LRP10, LRRC1, LRRC8D, LSM10, LSM4, LSR, LYVE1, MACIR, MACROD1, MACROH2A1, MAEA, MAGEH1, MAGI3, MAL2, MALL, MAN1A1, MANEA, MAOA, MAP1LC3B, MAP1S, MAPK13, MAPK9, MARVELD3, MAVS, MBL2, MCTS1, MDH2, ME2, MED20, MED31, MERTK, MET, METAP1, METRN, MFAP3L, MFSD2A, MGAT1, MGAT4A, MGAT4B, MGLL, MGST1, MGST2, MGST3, MIA2, MICOS10, MICU1, MICU2, MIEN1, MINDY1, MIPEP, MIS12, MKKS, MKRN1, MLPH, MLX, MMP15, MMP24OS, MMRN1, MOB1A, MON1B, MPC2, MPPE1, MPST, MPZL2, MRPL12, MRPL14, MRPL49, MRPS11, MRPS22, MRPS33, MRPS35, MS4A6A, MT1M, MTCH2, MTRES1, MTUS1, MUC1, MVB12A, MVP, MX1, MYD88, MYH14, MYO5B, MYO6, MYORG, MZT1, NAA20, NAE1, NAGPA, NAGS, NAPEPLD, NAPSA, NARS1, NAT1, NBR1, NCK1, NCOA4, NDFIP1, NDFIP2, NDUFA10, NDUFA2, NDUFA5, NDUFA6, NDUFB2, NDUFB3, NDUFB5, NDUFB9, NDUFC1, NDUFV2, NECTIN3, NEDD4L, NEDD9, NEU1, NFE2L1, NHERF2, NHSL1, NHSL3, NIBAN2, NIFK, NIP7, NIPA2, NIPSNAP3A, NLN, NME2, NOAZFP, NOL3, NOP10, NPC2, NPM1, NPTN, NR2F6, NSFL1C, NTN4, NUDT12, NUDT16L1, NUPR1, OCLN, ODC1, OGDH, OLAH, ORAI2, ORC3, ORMDL2, OSBP, OSBPL11, OSCP1, P2RX4, P2RY1, P3H2, PAFAH2, PALS1, PANK3, PAPSS2, PARD6B, PARM1, PARP1, PARP4, PCBP1, PCDH1, PCDH20, PCGF5, PCK2, PCYOX1, PDCD10, PDCD6, PDCD6IP, PDE4C, PDGFC, PDHA1, PDHB, PDHX, PDLIM2, PDP2, PDPN, PDZD8, PDZK1IP1, PEAK3, PECAM1, PECR, PEX11B, PEX16, PEX2, PEX26, PFN1, PGAM1, PGAP4, PGAP6, PGCKA1, PGGT1B, PHF5A, PHGDH, PHPT1, PHYH, PIGR, PIK3R3, PINK1, PIP5K1B, PITPNA, PKHD1L1, PKN1, PKP3, PLA2G12B, PLA2G1B, PLA2G4C, PLAAT2, PLAAT4, PLCD3, PLCXD1, PLEKHA7, PLEKHB1, PLEKHB2, PLEKHJ1, PLEKHM1, PLGRKT, PLPP1, PLS1, PNMA6A, PNMT, PNPLA4, POLD2, POLD4, POLR2A, PON2, PPARG, PPP1CA, PPP1CB, PPP1R11, PPP1R14C, PPP1R3E, PPP4C, PRADC1, PRDX4, PRDX6, PRELID1, PRELID3B, PRKAB1, PRODH, PRORP, PRPF38A, PRR13, PRR15L, PRRG2, PRRG4, PRSS36, PRSS8, PSAP, PSAT1, PSEN1, PSMA6, PSMB3, PSMC4, PSMF1, PTGFR, PTGR1, PTGS1, PTK2B, PTPA, PTPN18, PTPN9, PTPRF, PTPRK, PUDP, PUF60, PUS10, PXMP2, PYGB, PYROXD1, PYURF, QNG1, QSOX1, RAB11A, RAB17, RAB18, RAB25, RAB32, RAB3D, RAB5B, RAB5C, RAB5IF, RAB7A, RAB8A, RAB9A, RACK1, RAD50, RAP1GAP, RASD1, RBM45, RBM47, RCE1, RDH13, RER1, RETREG1, RETSAT, RGL3, RGS19, RHOA, RHOD, RHOF, RHOU, RIGI, RILP, RILPL2, RIPK1, RMDN2, RNASE1, RNF103, RNF135, RNF185, RNF20, RNF41, RNF6, RNF7, RNFT1, RNPEP, ROMO1, RPL10A, RPL12, RPL14, RPL18, RPL18A, RPL19, RPL27, RPL29, RPL37A, RPL41, RPL6, RPL7A, RPL8, RPLP0, RPLP1, RPS10, RPS12, RPS13, RPS14, RPS17, RPS18, RPS19, RPS2, RPS28, RPS29, RPS3, RPS5, RPS6, RPS7, RPS9, RPSA, RRAGC, RREB1, RSU1, RTL8A, RTN3, S100A14, S1PR4, SAP30, SAR1B, SCAMP2, SCCPDH, SCIN, SCNN1A, SCNN1B, SCOC, SCP2, SCTR, SDC4, SDF2, SDF4, SDHAF2, SDHC, SDHD, SEC11C, SEC14L6, SEC61B, SEC62, SEL1L3, SELENBP1, SELPLG, SEMA4A, SEPHS2, SERINC2, SERINC3, SESTD1, SF3A3, SF3B6, SFN, SFTPA1, SGMS2, SGPL1, SGPP1, SGPP2, SH2D3A, SH3BGRL2, SH3BP5, SHISA2, SHMT2, SHROOM3, SIAE, SIGMAR1, SIRT6, SIVA1, SLAMF8, SLC10A5, SLC16A8, SLC17A5, SLC1A1, SLC1A4, SLC1A5, SLC22A5, SLC25A1, SLC25A23, SLC25A24, SLC25A3, SLC25A44, SLC25A46, SLC25A5, SLC2A13, SLC31A2, SLC35A3, SLC35A4, SLC35C1, SLC35E4, SLC35F5, SLC35G1, SLC36A1, SLC37A1, SLC37A4, SLC38A12, SLC39A11, SLC39A4, SLC44A1, SLC46A3, SLC49A4, SLC52A3, SLC61A1, SLC7A7, SLCO2A1, SLPI, SLX4, SMAGP, SMARCD3, SMIM12, SMIM22, SMPD1, SMPDL3A, SNAP29, SNCAIP, SNRPB2, SNRPD2, SNX1, SNX13, SNX18, SNX2, SNX24, SNX3, SNX30, SNX6, SNX7, SORD, SP1, SPARC, SPINT1, SPINT2, SPPL2A, SPPL2B, SPR, SPRING1, SPTLC1, SPTSSA, SQOR, SRI, SRM, SRP72, SRP9, SRPRA, SRPRB, SRSF7, SSH2, SSR3, SSR4, SSU72, ST14, STAM2, STAMBP, STAP2, STARD10, STAT1, STX10, STX19, STX3, SUCLA2, SUCLG1, SUCLG2, SULT1A1, SULT1B1, SUPT4H1, SUSD2, SYK, SYNDIG1L, SYS1, TAF4B, TAX1BP1, TAX1BP3, TBX3, TCEA1, TCN2, TES, THEMIS2, THOC2, TIGAR, TIGD2, TIMM17A, TIMM23, TIMM29, TIMM8B, TIMM9, TJP3, TLCD2, TLCD4, TLR3, TM6SF1, TMBIM4, TMBIM6, TMC4, TMC5, TMCC3, TMCO1, TMED6, TMED7, TMEM106C, TMEM125, TMEM127, TMEM139, TMEM141, TMEM144, TMEM164, TMEM205, TMEM220, TMEM236, TMEM258, TMEM37, TMEM38B, TMEM41A, TMEM41B, TMEM45B, TMEM50A, TMEM53, TMEM54, TMEM59, TMEM63B, TMEM9B, TMPPE, TMPRSS11D, TMPRSS2, TMT1A, TMT1B, TMTC1, TNF, TOB1, TOR1AIP2, TOR2A, TOR4A, TP53I3, TPMT, TPP1, TPRN, TRIM21, TRMT112, TSC22D3, TSEN34, TSLIG1, TSPAN3, TSPAN7, TSR3, TST, TTC22, TTC38, TTC8, TUBA1C, TUBB4B, TUBG1, TWF1, TWF2, TXN, TXNDC15, TXNDC17, TXNDC5, UBE2J1, UBE2K, UBE2L3, UBE2N, UBE4A, UBL3, UBL5, UGP2, UMAD1, UNC13B, UNC93B1, UQCR10, UQCRC1, UQCRC2, UQCRFS1, UQCRQ, URGCP, URM1, USP19, UTP14C, VAMP8, VANGL1, VAPA, VDAC1, VDAC2, VDAC3, VDR, VEGFA, VPS28, VPS29, VPS4B, VRK3, VSIG10, WASF2, WASHC2A, WASHC2C, WDR31, WDR73, WDR89, WFDC2, WNK1, WNT7B, WSB2, WWP2, XBP1, XIAP, YIPF5, YKT6, YWHAB, YWHAQ, ZC3H12C, ZCCHC10, ZDHHC21, ZER1, ZFAND1, ZNF281, ZNF319, ZNF48, ZNF585B, ZNF592, ZNF622, ZNF845, ZNG1B, ZSCAN12
Column: mmc1.xlsx-Table_S3-Gene

Genes (445): AAR2, AASS, AATF, ABCC1, ABHD17A, ACAD9, ACADM, ACBD5, ACE2, ACO2, ACSL3, ADAM9, ADAMTS1, AGPS, AKAP8, AKAP8L, AKAP9, ALG11, ALG5, ALG8, ANO6, ANPEP, ANXA2, AP2A2, AP2M1, AP3B1, ARF6, ARL6IP6, ATE1, ATF5, ATP13A3, ATP1B1, ATP5MG, ATP6AP1, ATP6V1A, ATP6V1G1, BAG5, BAG6, BCKDK, BCL2, BCL2A1, BCL2L1, BCL2L2, BCS1L, BRD2, BRD4, BTF3, BZW2, C1orf50, CAMLG, CAV1, CCDC86, CD209, CD9, CDK5RAP2, CEACAM1, CENPF, CEP112, CEP135, CEP250, CEP350, CEP43, CEP68, CHEK2, CHMP2A, CHMP2B, CHMP4B, CHPF, CHPF2, CISD3, CIT, CLCC1, CLEC4G, CLEC4M, CLIP4, CNTRL, COL6A1, COLGALT1, COMT, COPB2, COQ8B, CRTC3, CSDE1, CSNK2A2, CSNK2B, CUL2, CWC27, CYB5B, CYB5R3, DCAF7, DCAKD, DCTN2, DCTPP1, DDAH2, DDX1, DDX10, DDX21, DDX5, DNAJB1, DNAJC11, DNAJC19, DNMT1, DPH5, DPP4, DPY19L1, ECSIT, EDEM3, EEF1A1, EIF3E, EIF3F, EIF3I, EIF4E2, EIF4H, ELOB, ELOC, EMC1, ERC1, ERGIC1, ERLEC1, ERMP1, ERO1B, ERP44, ETFA, EXOSC2, EXOSC3, EXOSC5, EXOSC8, F2RL1, FAM162A, FAM8A1, FAR2, FASTKD5, FBLN5, FBN1, FBN2, FBXL12, FGL2, FKBP10, FKBP15, FKBP1A, FKBP7, FOXRED2, FYCO1, G3BP1, G3BP2, GBF1, GCC1, GCC2, GDF15, GFER, GGCX, GGH, GHITM, GIGYF2, GLA, GNB1, GNG5, GOLGA2, GOLGA3, GOLGA7, GOLGB1, GORASP1, GPAA1, GPX1, GRIPAP1, GRPEL1, GSK3A, GSK3B, GTF2F2, HDAC2, HEATR3, HECTD1, HGS, HMOX1, HNRNPA1, HNRNPA2B1, HNRNPA3, HOOK1, HS2ST1, HS6ST2, HSBP1, HSPA9, HSPD1, HYOU1, IDE, IFTAP, IKBKB, IL17RA, IMPDH2, INHBE, INTS4, IRF3, ITGB1, JAKMIP1, JUN, KIF11, KPNA2, KPNA4, KPNB1, LARP1, LARP4B, LARP7, LAS1L, LMAN2, LOX, MACROH2A2, MAP7D1, MARK1, MARK2, MARK3, MAT2B, MCL1, MDN1, MEPCE, MFGE8, MIB1, MIF4GD, MIPOL1, MKRN2, MKRN3, MOGS, MOV10, MPHOSPH10, MRPS2, MRPS25, MRPS27, MRPS5, MT-ND4L, MTARC1, MTCH1, MYCBP2, NACA, NARS2, NAT14, NDFIP2, NDUFA10, NDUFAF1, NDUFAF2, NDUFB9, NEK9, NEU1, NGDN, NGLY1, NHERF1, NIN, NINL, NLRX1, NMT1, NOL10, NOMO3, NONO, NPC2, NPM1, NPTX1, NSD2, NUCLEOLIN, NUDCD1, NUP210, NUP214, NUP54, NUP58, NUP62, NUP88, NUP98, NUTF2, OS9, PABPC1, PABPC4, PARP1, PCNT, PCSK6, PDE4DIP, PDZD11, PFDN5, PHB1, PIGO, PIGS, PITRM1, PKP2, PLAT, PLD3, PLEKHA5, PLEKHF2, PLOD2, PMPCA, PMPCB, POFUT1, POGLUT2, POGLUT3, POLA1, POLA2, POR, PPIA, PPIG, PPIH, PPIL3, PPP1CA, PPT1, PRIM1, PRIM2, PRKACA, PRKAR2A, PRKAR2B, PRKRA, PRRC2B, PSMA2, PSMC2, PSMD1, PSMD8, PTBP1, PTBP2, PTGES2, PTGS2, PUSL1, PVR, QSOX2, RAB10, RAB14, RAB18, RAB1A, RAB2A, RAB5C, RAB7A, RAB8A, RAE1, RALA, RAP1GDS1, RBM28, RBM41, RBX1, RCAN3, RDX, REEP5, REEP6, RETREG3, RHOA, RIPK1, RNF41, RPL13A, RPL19, RPL36, RPS20, RRM2, RRP9, RSL24D1, RTN4, RYBP, SAAL1, SBNO1, SCAP, SCARB1, SCCPDH, SCFD1, SDF2, SELENOS, SEPSECS, SERPING1, SFTPD, SGTA, SIGMAR1, SIL1, SIRT5, SKP2, SLC25A21, SLC27A2, SLC30A6, SLC30A7, SLC30A9, SLC44A2, SLU7, SMAD3, SMOC1, SNAP47, SNIP1, SNX9, SPART, SPECC1, SRP19, SRP54, SRP72, STAT3, STAT5A, STC2, STOM, STOML2, STX5, SUN2, SYNCRIP, TAPT1, TARS2, TBCA, TBK1, TBKBP1, TCF12, TERF1, TFEB, TGFB1, THTPA, TIMM10, TIMM10B, TIMM29, TIMM8B, TIMM9, TLE1, TLE3, TLE5, TM2D3, TMED5, TMEM39B, TMEM97, TMPRSS2, TOMM70, TOR1A, TOR1AIP1, TPSAB1, TRIM59, TRMT1, TSLIG3A, TUBGCP2, TUBGCP3, TWF2, TYSND1, UBAP2, UBAP2L, UBE2I, UBXN8, UGGT2, UPF1, USP13, USP54, VKORC1, VPS11, VPS39, WASHC4, WFS1, XPO1, YIF1A, YKT6, ZC3H18, ZC3H7A, ZCRB1, ZDHHC5, ZNF318, ZNF503, ZYG11B
Column: mmc1.xlsx-Table_S4-Gene

Paper: PMC7480398
